Paper: PMC9827073
Gene lists read by software from the paper's tables and supplementary files (Rummagene). Names were converted to human gene symbols, whatever the organism studied; row order is not kept.

Column: mmc6.xlsx-SI_5-GeneName
Caption: Table S5. Table of empirically predicted CDK sites, related to Figure 4
Genes (450): ABCF1, ABI1, ABI2, ADD1, ADD3, ADNP, AFDN, AFTPH, AHCTF1, AHNAK, AHNAK2, AJUBA, AKAP11, AKAP12, ANKLE2, ANKRD11, ANKRD17, ANKRD52, ANLN, APC, ARFGAP1, ARHGAP11A, ARHGAP29, ARHGAP31, ARHGEF18, ARID5B, ASAP1, ATAD5, ATRIP, BACC1, BAG4, BAG6, BAZ1A, BAZ2A, BAZ2B, BCAR1, BCL11B, BLTP1, BMS1, BPTF, BRD7, BRD8, BUB1, BUB1B, C8orf88, CALD1, CAMSAP1, CAMSAP2, CAP1, CARMIL1, CASKIN2, CBX7, CBX8, CCDC102A, CCDC137, CCDC86, CCM2, CD2AP, CDC20, CDC25C, CDC42EP1, CDC42EP3, CDC5L, CDCA2, CDCA3, CDCA8, CDK5RAP2, CDKAL1, CENPC, CENPE, CENPF, CEP131, CEP170B, CEP350, CEP55, CHAMP1, CHD6, CHD7, CKAP2, CLSPN, CNOT12, CTNND1, CTTNBP2NL, CUL4B, CXXC1, DCAF1, DCBLD2, DCP1B, DDX20, DDX3X, DDX49, DENND2B, DHX29, DIAPH3, DIDO1, DLGAP4, DLGAP5, DNAJA1, DNM1L, DNMT1, DNTTIP2, DOCK1, DOCK7, DPYSL3, DTL, DUSP6, DYNC1I2, DYNC1LI1, DYNC1LI2, E2F7, EDC4, EEF1D, EFHD2, EHBP1, EIF3E, EIF4ENIF1, EIF4G1, EML4, EP400, EPB41L2, EPB41L5, EPN1, EPS15, ERCC6, ERCC6L, ERF, ESCO1, FANCM, FBXO46, FKBP15, FLNA, FLNB, FLNC, FOSL2, FOXK1, FOXP4, FTSJ3, GAS2L1, GAS2L3, GATAD2A, GATAD2B, GPRIN1, GTF2F1, GTF2I, GTF3C2, GTSE1, GZF1, HASPIN, HERC1, HIVEP1, HJURP, HMGA1, HMGCS1, HMGN5, HMMR, HNRNPUL1, HSPB8, IFI16, ILF3, ILRUN, INCENP, INTS5, INTS9, IRF2BP1, IRF2BP2, IRS1, JPT2, KAT6B, KDM2A, KDM2B, KIAA1671, KIAA2013, KIDINS220, KIF11, KIF18A, KIF20A, KIF20B, KIF23, KIF2A, KIF4A, KIFC1, KLF10, KMT2A, KMT2B, KNOP1, KRT80, LARP1, LARP4, LARP4B, LASP1, LCOR, LDLRAP1, LEMD3, LIG1, LIMA1, LIMCH1, LIN9, LMNB1, LMNB2, LMO7, LRCH3, LUZP1, MACO1, MACROH2A1, MAGEA11, MAP1B, MAP2, MAP4, MAP7D1, MAP7D3, MAST2, MASTL, MBD3, MCM10, MCM4, MDC1, MECP2, MED1, MED26, MELK, MEPCE, MFF, MICAL2, MICAL3, MICALL2, MIS18BP1, MKI67, MLF2, MLLT10, MRTFB, MSH6, MSL1, MTA1, MTA2, MTX3, MYBBP1A, MYBL2, MYLK, NCAPH, NCOA2, NCOR2, NDE1, NDUFV3, NEDD1, NEDD4L, NELFA, NES, NET1, NFIA, NFX1, NHERF1, NHSL3, NIBAN2, NIFK, NOC2L, NONO, NOP2, NPM1, NSD1, NSD2, NSFL1C, NSRP1, NUP153, NUP214, NUP35, NUP50, NUP98, NUSAP1, OCLN, ORC1, PAICS, PALLD, PALM, PARD3B, PARN, PBK, PBRM1, PCBP1, PCBP2, PCDH1, PCF11, PCNP, PCNX3, PDLIM2, PDLIM7, PEAK1, PELP1, PHF1, PHF21A, PHF3, PHF8, PHIP, PHLDB1, PHLDB2, PIKFYVE, PKMYT1, PKP4, PLEKHA5, POLA1, POLA2, POLR1G, POU2F1, PPIP5K2, PPM1D, PPP1R13L, PPP1R16A, PPP4R2, PPP6R3, PRC1, PRCC, PRKCH, PRR11, PRR12, PRRC2A, PRRC2B, PRRC2C, PSMA2, PSMA4, PSMA5, PSMA7, PTPN1, PTPN2, PXN, PYM1, RAB11FIP3, RAB11FIP5, RAD51AP1, RANBP2, RANGAP1, RAPH1, RB1, RBBP6, RBBP8, RBM14, RBM17, RBM42, RELL1, RIF1, RPL12, RRP1B, RSL1D1, SACK1D, SACK1G, SAV1, SCAMP1, SCARF2, SCFD1, SCML2, SCRIB, SCYL2, SEC31A, SEMA4C, SF3B1, SFPQ, SGO1, SH3BP4, SH3PXD2A, SHROOM3, SIPA1L1, SIPA1L3, SLAIN2, SLTM, SLX4IP, SMARCA1, SMARCA5, SMARCD2, SMCHD1, SMG7, SMTN, SND1, SNRPC, SNX17, SORBS2, SORBS3, SPECC1, SPECC1L, SPTBN1, SRSF9, SSH1, STMN1, STRN, SVIL, SYNPO, TACC3, TAF12, TCF12, TCF20, TERF2, TET2, TEX2, TFAP4, TFDP1, TGIF2, THOC2, THRAP3, TIAM2, TICRR, TINF2, TJAP1, TJP1, TLN1, TMED8, TMEM131, TMPO, TNRC18, TNS1, TOP1, TOP2A, TOP2B, TOPORS, TOR1AIP1, TOR1AIP2, TP53BP1, TPRN, TPX2, TRAF1, TRIO, TRIOBP, TRIP10, TRIP12, TROAP, TSSC4, TTC7A, TUT7, U2SURP, UBN1, UFD1, USP28, USP36, USP6NL, UTP14A, UTP3, VIM, WDR46, WEE1, YAP1, YLPM1, ZC2HC1A, ZC3H13, ZC3H4, ZDHHC5, ZDHHC8, ZFHX3, ZMYND8, ZNF280C, ZNF318, ZNF574, ZNF800, ZXDC, ZYX

Column: mmc6.xlsx-SI_5-enzyme_genesymbol
Caption: Table S5. Table of empirically predicted CDK sites, related to Figure 4
Genes (16): AURKB, BUB1, CDC7, CDK1, CDK2, CDK4, CDK5, CHEK1, GSK3A, HIPK2, MAPK1, MAPK13, MAPK14, MAPK3, NEK2, RPS6KA3

Column: mmc5.xlsx-SI_4-kinase; mmc5.xlsx-Correlation_matrix-Unnamed_0
Caption: Table S4. Table of infered of relative kinase activity and correlation matrix, related to Figure 2
Genes (58): AKT1, AKT2, AKT3, ATM, ATR, AURKA, AURKB, CAMK2A, CDC7, CDK1, CDK2, CDK4, CDK5, CDK6, CDK7, CDK9, CHEK1, CSNK2A1, CSNK2A2, CSNK2B, DYRK1A, DYRK2, GSK3A, GSK3B, HIPK2, MAPK1, MAPK10, MAPK11, MAPK13, MAPK14, MAPK3, MAPK8, MAPK9, MAPKAPK2, MTOR, PAK1, PDPK1, PLK1, PPP2CA, PRKAA1, PRKAA2, PRKACA, PRKCA, PRKCB, PRKCD, PRKCE, PRKD1, PRKG1, PRKG2, RPS6KA1, RPS6KA2, RPS6KA3, RPS6KA4, RPS6KA5, RPS6KB1, SGK1, TTK, UHMK1
